Paper: PMC8935746
Gene lists read by software from the paper's tables and supplementary files (Rummagene). Names were converted to human gene symbols, whatever the organism studied; row order is not kept.

Column: 13287_2022_2803_MOESM1_ESM.docx-5-Gene_symbol
Caption: In this study, we downloaded the gene expression data of **1**  Additional file 1: Supplementary data for StemSC
Genes (8): CD24, CDH2, COL2A1, GAP43, L1TD1, NPM1, PTPRS, SET
